Gene lists read by software from the paper's tables and supplementary files (Rummagene). Names were converted to human gene symbols, whatever the organism studied; row order is not kept.

Genes (9): ABL1, BRAF, CDK2, EGFR, INSR, JAK2, MAPK14, MTOR, PRKCA
Column: bbab490.nxml--Unnamed_0
Caption: ATC codes (e.g. alvocidib, gensitein, pelitinib, seliciclib). The approved drugs are summarized in Table **3**  The top-ranked antineoplastic and immunomodulating agents identified in our analyses and their targetsABL1BRAFCDK2EGFRINSRJAK2MAPK14MTORPRKCA

Paper: PMC8690228
